Paper: PMC11847756
Source: Rummagene, which extracts columns of genes from supplementary tables. Genes are given as human symbols even where the study used another organism, and not in the table's order.

Column: 12672_2025_Article_1951.nxml-Table_1-Name
Genes (6): ALB, JUN, AKT1, BCL2, TP53, IL6
